Paper: PMC8758698
Gene lists read by software from the paper's tables and supplementary files (Rummagene). Names were converted to human gene symbols, whatever the organism studied; row order is not kept.

Column: 41467_2021_27899_MOESM3_ESM.xlsx-S2-TFBS_Symbol
Caption: functions of HARs with prior evidence of human-specific enhancer activity, which we applied to HACNS**1**  Supplementary Data 1-13
Genes (35): GMEB1, RARA, HEY2, RARB, MAX, MTF1, SCRT1, RARG, RUNX2, REST, MNT, SCRT2, E2F6, NPAS2, CLOCK, RUNX1, FLI1, HNF4G, GABPA, HES5, CTCF, ID2, TFAP2B, E2F1, RUNX3, NRF1, E2F4, ZBTB7A, SOX3, HES2, SOX2, ELK4, HEY1, ZNF423, ETS1
